Paper: PMC10752440
Source: Rummagene, which extracts columns of genes from supplementary tables. Genes are given as human symbols even where the study used another organism, and not in the table's order.

Column: v1.xml-Table_1-Gene
Genes (34): SMOC2, LRP6, DKK1, FGFR2, EDA, IRF6, COL17A1, FOXI3, PAX9, WNT10A, GLI2, WNT10B, ARHGAP15, LHX6, NOL11, LAMA3, GREM2, LAMB3, AXIN2, TSPEAR, ZFHX4, BCOR, FGF3, FOXP1, DUSP10, EDARADD, EDAR, ATF1, CYRIA, CACNA1S, ASCL5, MSX1, FGFR1, FGF10
